Paper: PMC12485388
Gene lists read by software from the paper's tables and supplementary files (Rummagene). Names were converted to human gene symbols, whatever the organism studied; row order is not kept.

Column: can-24-4323_table_s2_suppst2.docx-0-Primers
Genes (21): CCL16, CSF1, CXCL5, CXCL6, DLL4, DPP4, GAPDH, HGF, IL10, IL1A, IL1B, IL24, IL36G, IL6, MMP9, MRC1, PDGFB, PGF, PIGF, PROK2, VEGFA
